Paper: PMC12749739
Gene lists read by software from the paper's tables and supplementary files (Rummagene). Names were converted to human gene symbols, whatever the organism studied; row order is not kept.

Column: 42003_2025_9246_MOESM7_ESM.csv--FTO
Genes (563): KDM2B, USP10, EIF3M, HNRNPF, RRP12, YARS1, DDX23, POP1, VCP, EIF3C, RPS10, ZFP36L2, EWSR1, ANKRD17, EIF4G1, RBM22, KRCC1, SNIP1, PKP3, RC3H1, RBM15, PABPC1L, ZCCHC9, CWC15, FLNA, ZC3H12A, EIF4A3, AGO4, WBP11, C14orf93, RBM12B, PCBP1, RANGAP1, ZYX, POLR2G, RBM4, DDX1, POLDIP3, PABPC3, NABP1, SRF, UBE2L3, PRPF3, FBLL1, CCAR1, TBL2, CSRP1, RBM48, ALKBH5, DHX38, RBM33, EIF2S2, HENMT1, POLR1G, EIF4H, FSCN1, MFAP1, MRPL37, MKRN1, LSM7, AHNAK2, ZCRB1, ZNF106, EIF2D, TSLIG3A, RALY, HDLBP, KRT18, NAT10, EZR, SNRPB2, KRR1, RRP8, NBPF10, ELAVL1, S100A16, ESRP1, MTHFSD, WDR33, SOX2, FTSJ3, UPF1, SND1, RNPS1, CSTF2T, BAZ2A, AKAP1, CMSS1, SPTBN1, TRA2B, TRIM25, ALDOA, RBFOX3, MEPCE, ZCCHC17, YRDC, SF3B4, NR3C1, LRRC47, SRSF7, HNRNPLL, NUDT21, IMPDH1, CCDC124, EIF2S3B, TUBB4B, MKI67, DYNC1H1, RRP36, ARCN1, SNRPA, CNOT8, NSUN3, SERBP1, PRPF40B, TRIP6, EXOSC6, DCP2, HSP90AA1, RPN1, GOLGB1, XRCC5, NOP9, DAP3, MYH9, METTL14, POLR2D, CELF5, FAM32A, CNOT7, SPATS2L, MRPL42, EIF1, HLA-A, RBM15B, HDAC2, MBD2, PPAN, DDX39A, MEX3C, SMG5, MAP4, RARA, IFIT1, RBM39, RPL32, CHD2, PRRC2C, MYEF2, UTP3, PURB, VIM, RPL24, DDX25, RBM47, RPS11, PIWIL4, BUD13, TRNT1, NOL8, SCAF1, TES, NUP42, ACTN1, FASN, LRRC59, PNN, DDX19B, HSPB1, PPIB, DEK, ERAL1, RPL35, CARHSP1, RBM42, PNISR, TCOF1, NUFIP2, UTP14A, PDIA4, YWHAG, DIAPH1, LGALS1, EIF1AD, MRPL10, ANP32A, GDI2, PDAP1, RPL13, CPNE3, RPL37, CBX4, GPKOW, LIN28A, APOBEC3H, CHTOP, SFPQ, HMGN5, KIF1C, GTF2F1, SNRPE, ZFP36L1, YTHDF1, FAM133B, NUDT5, ZC3HAV1, AKAP8L, GANAB, SUGP2, MRPL27, SYF2, SRSF9, ZFC3H1, MRPL43, EIF2B2, CTU2, EP300, RAMAC, TUT7, CRKL, RNASEL, RBM45, NDUFV3, RBPMS2, LRRFIP1, RSL24D1, ZNFX1, RBM41, HSPA8, SUMO1, GOT2, FRG1, HMGB2, FYTTD1, MCAT, MTDH, CORO1A, SMAD1, DARS1, MBNL1, RBMX, HNRNPA0, EIF4E, SRFBP1, TARDBP, SLC25A5, PURA, CAPRIN1, PDIA3, RTN4, GRB2, PHAX, NQO1, ZC3H13, EDC3, CCNT2, CBX8, ARID5A, NAP1L4, SRP68, RPS16, RPL27, MTRF1, PARP12, UPF3A, HNRNPDL, TCERG1, NUFIP1, IMMT, DHX15, GTPBP2, EIF1B, DUSP11, RPS7, SLBP, SRSF11, EIF3A, ZNF579, RPS25, CHLSN, HTATSF1, TEP1, PSTK, NUDT16, TENT5A, NOP56, KNOP1, GRB7, RBM25, THRAP3, CSTF3, RPL15, RPL22, BST2, GTF2E2, GFM2, JUN, EMG1, NOP2, BMS1, TPD52L2, CPSF3, RNF20, RBMS2, NCOA5, FNDC3A, RBM43, NOL3, ZNF638, SRSF12, DHX58, UBC, EXOSC8, CYFIP1, RPL9, ZCCHC7, ZNF346, RPL12, RBFOX2, CNBP, DHX32, COA6, NUSAP1, CDKN2AIP, DDX24, ACO1, RRBP1, TCF20, EIF3L, MRPL28, WRAP53, MRPL44, XPO5, YWHAE, RBM38, SAMD4A, DDX54, RSRC2, AKAP8, RP9, C11orf68, PCF11, POLR2A, NGRN, L1TD1, SUMO2, FARS2, CELF2, RPL31, EFCAB5, RPL41, SCAF4, ADAT1, HADHB, MRPL18, SMARCE1, SAP18, LSM11, ZRSR2, FASTKD1, REXO4, HDGF, PLEC, PTPN1, BRCA1, AATF, ANXA2, MRPS30, SRP9, RPL29, UBE2N, MRPL58, SF3B1, PATL1, ARHGEF28, SNUPN, STAU1, TENT4B, TSR1, CCDC86, PAIP2, BICC1, DDX17, DIMT1, CARS1, DCP1A, P4HB, THOC1, RBMX2, MAPRE1, RPL26, EIF5A2, MSI1, MSI2, EIF5B, BTF3, HSP90B1, DDX50, RBM10, SF3A1, SRSF4, NANOS1, R3HDM2, RBM4B, CDK13, MEX3D, LUC7L3, DIDO1, EIF2B5, EIF5, LSM6, CNP, PFN1, PRKRIP1, ANXA1, ZC3H8, MSN, CNOT4, CDC42EP4, PTCD1, UTP23, CBX6, ESRP2, MRM1, SYNCRIP, CPSF7, GTF2H2, RPS27, PRPF38B, NSRP1, ADAR, EIF5A, METTL3, EIF4G3, DUSP14, LSM10, RPL39L, MECP2, SNRPA1, RPL19, FAM120C, GPATCH1, DBR1, NOP10, SMG7, ZMAT1, POP7, HARS2, AHNAK, ELAVL2, ILF3, EIF3F, SNRNP70, WTAP, RPGR, RFTN1, PRPF40A, RPL30, MRPL14, SPI1, RAVER1, CALR, DTD1, AQR, RPP25L, EFTUD2, ALKBH8, ARF1, SEPSECS, ZC3H4, RPS28, ZNF598, TRA2A, CHD3, PRPF39, CAPRIN2, SUGP1, CWC22, SORBS2, GPATCH8, FASTKD3, HERC5, SRSF2, ZFR, PEF1, AUH, SERPINH1, GTPBP1, NCBP2, MRPS6, MRPL16, USP36, DIS3L2, DNAJC17, KDM1A, HMGB1, HUWE1, MBNL2, TRIM56, RPL34, SLFN13, FLNB, SSBP1, SURF6, RPS15A, SON, TDRD7, RBM17, EDF1, DGCR8, APOBEC3F, CSTF1, DYNC1LI1, NSUN6, PEBP1, SUPT6H, KHNYN, ALKBH1, NSUN7, ERI3, SF3B5, TP53, DDX55, MRPL32, SART1, SMG1, HEATR6, EEFSEC, EIF3CL, LARP6, SRSF3, NFX1, CTU1, ADD1, GRN, APOBEC3B, NUDT4, ACIN1, RBBP6, MAPKBP1, SRSF6, MANF, ZNF622, MRPL54, MYO5A, MOV10, FDPS, EIF3J, PARK7, CKAP4, YBX1, RAVER2, LLPH, TDRD3, FAM120A, TRIM21, ANXA11, PSIP1, DDX59, EEF1D, CHCHD1, SMG6, SMAD3

Column: 42003_2025_9246_MOESM9_ESM.xlsx-UCEC_expression_RBP-RBP
Genes (564): EIF1, SOX2, RPS15A, EEF1D, C14orf93, TRIM25, RNF20, CHLSN, MRPS30, EEFSEC, SON, FLNA, CNOT8, CNOT7, EIF3CL, PTCD1, POLR2G, RALY, MRM1, NSUN3, CWC22, SNRPA, EP300, RBM4B, SRSF4, ALKBH1, GDI2, GTF2E2, MRPS6, AATF, RPL39L, RPS28, TUBB4B, TDRD7, CWC15, MAPRE1, HEATR6, IMPDH1, DDX17, R3HDM2, RRBP1, MEX3C, RRP36, CSRP1, KDM1A, RRP8, REXO4, EZR, TES, SUGP2, LRRC59, RPL15, TCERG1, RBM33, MRPL43, MANF, ARCN1, CKAP4, CRKL, SF3B1, PDIA3, FLNB, MRPL54, RPS11, NOL8, RSRC2, EIF5A2, ADAR, ZNF622, HMGB2, ZNF638, RARA, CELF2, SEPSECS, PNN, RBM15B, MBNL1, NUP42, NUDT16, YARS1, NOP56, FASTKD3, EIF2B5, RPL13, RPL35, FARS2, RPP25L, ANXA2, GTPBP1, NFX1, PDAP1, TRIM21, SLC25A5, PNISR, RBM25, LIN28A, HMGB1, FNDC3A, ADAT1, MRPL18, TRA2B, PABPC3, CDC42EP4, NQO1, XRCC5, FBLL1, PCF11, RBFOX2, RBMX, RBM45, CSTF3, SPATS2L, SPI1, RBM41, HUWE1, EIF3F, PPIB, DDX24, L1TD1, SERPINH1, RPS16, CTU2, RANGAP1, RBM22, DYNC1H1, UTP23, CARHSP1, RBM17, NR3C1, RAVER1, NUDT21, S100A16, DYNC1LI1, MTDH, MBD2, SCAF1, CDKN2AIP, RBFOX3, ALDOA, LSM11, MTHFSD, IFIT1, EIF2S2, UTP3, SMAD3, LSM6, LARP6, RBM39, DHX58, GTF2F1, DHX32, POP1, POLR2D, EIF3C, SRSF6, KRR1, RPS25, NOP10, CNOT4, USP36, CDK13, MKRN1, SRF, RC3H1, RPS27, AKAP1, MRPL37, SMARCE1, HADHB, SUGP1, EIF2S3B, TRIM56, JUN, WRAP53, RBM12B, RP9, NSUN7, TENT4B, EIF2D, SAMD4A, AGO4, SAP18, DDX23, KDM2B, ILF3, EIF1AD, CORO1A, RPN1, RPGR, ANXA1, ZFP36L2, ELAVL2, SFPQ, STAU1, HNRNPA0, NUSAP1, PFN1, CBX8, KNOP1, C11orf68, NANOS1, FAM133B, HNRNPLL, BTF3, UPF3A, RBM47, DUSP14, YTHDF1, DGCR8, CBX4, NUDT5, SRSF9, MRPL58, EXOSC8, MEPCE, FASN, P4HB, SRP68, EIF5A, BMS1, NOP9, THOC1, FASTKD1, SPTBN1, SRFBP1, ZC3HAV1, POP7, ALKBH8, HSPB1, SRSF7, DNAJC17, SNRNP70, NUDT4, COA6, RBM38, CPSF7, TDRD3, ZFC3H1, RBM43, PRPF38B, RBBP6, RNASEL, RAVER2, EXOSC6, HNRNPF, MAP4, EIF1B, PATL1, SLFN13, ADD1, POLR2A, MKI67, ERAL1, MTRF1, CHD3, TUT7, MECP2, NCBP2, RBM42, GPKOW, CPSF3, WDR33, PPAN, GPATCH8, CCNT2, TPD52L2, ZMAT1, TSLIG3A, EFTUD2, DDX50, METTL14, NOL3, CHCHD1, HDGF, NUFIP1, NGRN, FDPS, NBPF10, ERI3, PLEC, ACTN1, CCDC86, USP10, EMG1, GTPBP2, ZC3H4, PIWIL4, EIF5B, CCDC124, RPL34, UBC, CNBP, UBE2N, NOP2, SART1, MRPL14, UPF1, NUFIP2, AHNAK2, BRCA1, MRPL10, GFM2, SF3B5, PRRC2C, MRPL28, ZNF598, SUMO1, ZYX, SURF6, EIF4G1, DIDO1, DEK, ZC3H12A, PHAX, ZCRB1, DDX19B, SUPT6H, FYTTD1, ANP32A, SNRPE, SRP9, HTATSF1, GRB7, ZFR, MSN, GOLGB1, RFTN1, SLBP, DDX1, PRPF3, EIF3M, PURA, DCP2, HENMT1, CTU1, PURB, CSTF2T, DIS3L2, RBM15, RPL27, LGALS1, ELAVL1, LLPH, MRPL27, TRIP6, MRPL16, UBE2L3, WTAP, MRPL44, HDAC2, EIF3L, CYFIP1, RPS10, BUD13, ESRP1, ZNF579, CCAR1, SMG7, ZCCHC7, ZCCHC17, SRSF11, RBMX2, POLDIP3, DARS1, RNPS1, TBL2, CELF5, KHNYN, ALKBH5, CALR, PRPF40B, VCP, DBR1, PARK7, SCAF4, FTSJ3, MEX3D, ZRSR2, CAPRIN2, KIF1C, TCOF1, DDX59, RPS7, ARID5A, RPL12, ZNF106, HLA-A, METTL3, RPL19, CSTF1, RBM48, RBM4, PEBP1, KRCC1, SND1, CAPRIN1, RPL9, PTPN1, RPL30, GPATCH1, PABPC1L, LUC7L3, RBMS2, HMGN5, DIAPH1, MSI2, ANXA11, DTD1, TENT5A, DCP1A, DDX55, GOT2, ACO1, ZCCHC9, RBPMS2, TARDBP, DUSP11, PEF1, BICC1, PCBP1, HERC5, YBX1, APOBEC3H, KRT18, RPL22, FAM120C, EIF4E, RRP12, NSUN6, TSR1, GRN, PKP3, MYH9, WBP11, AKAP8L, PSIP1, AHNAK, GTF2H2, NABP1, ZC3H13, APOBEC3B, RPL41, SMG1, BAZ2A, EDF1, EIF4A3, DAP3, FAM32A, MOV10, PRPF40A, CPNE3, HDLBP, SNRPB2, SERBP1, RPL24, RPL37, TRNT1, SMG5, SNUPN, SF3B4, MYO5A, SMAD1, RSL24D1, GANAB, SF3A1, TRA2A, FRG1, XPO5, THRAP3, VIM, MBNL2, POLR1G, EIF3J, TP53, APOBEC3F, EDC3, CNP, SNIP1, SYNCRIP, RAMAC, RTN4, DHX38, ESRP2, MAPKBP1, MRPL32, MRPL42, EWSR1, EIF2B2, CARS1, ZNF346, PSTK, SYF2, NSRP1, FAM120A, DHX15, LRRFIP1, YWHAE, ACIN1, ANKRD17, DDX54, SORBS2, PAIP2, RPL32, MCAT, SSBP1, CHD2, LSM7, SRSF3, GRB2, HSP90B1, SNRPA1, SMG6, BST2, MFAP1, TCF20, SUMO2, NAP1L4, EIF4G3, ZC3H8, PARP12, DIMT1, DDX39A, RPL29, ARHGEF28, ARF1, LRRC47, SRSF12, ZNFX1, SRSF2, EIF3A, MYEF2, RBM10, TEP1, RPL31, UTP14A, PRPF39, CHTOP, IMMT, FTO, NDUFV3, CMSS1, EIF4H, YWHAG, HSP90AA1, NAT10, CBX6, EIF5, DDX25, HNRNPDL, NCOA5, FSCN1, AUH, HARS2, EFCAB5, YRDC, PRKRIP1, AKAP8, AQR, MSI1, RPL26, HSPA8, ZFP36L1, PDIA4, LSM10

Column: 42003_2025_9246_MOESM9_ESM.xlsx-UCEC_m6a-gene
Genes (597): SRRT, DKC1, OGDH, NCOA4, TBC1D14, MRPL44, SPEN, HSP90AB1, DVL3, NISCH, GRINA, AP2B1, NACC1, FTSJ1, XRCC6, OS9, PNN, ARFGAP1, FSCN1, TFDP1, TMX2, UQCR10, TRIM44, USP5, NMT1, RBM6, GHITM, PDXP, NABP2, MCM2, ZNF282, BEX3, ZNF687, ACTB, PRPF6, TGIF2-RAB5IF, KIF3B, KHDRBS1, DEGS1, CDK16, PSMC3, NDUFS5, IMPDH2, CHAF1A, RPN2, GADD45GIP1, PET117, PSMB6, RAB7A, UROD, CHPF2, CRTAP, ACO2, LAMC1, RNF40, CANX, AAR2, ARF5, SAE1, GAPDH, E2F4, TRABD, HNRNPF, FAM50A, MAZ, SEC24C, EIF2S3, LRRC8D, UBA1, EIF5A, B4GALT2, NFE2L1, VPS4A, RPS11, SLC33A2, RPL36A-HNRNPH2, JUNB, PEA15, CCDC86, RNASEH2A, PSMC4, YKT6, SDF2L1, CCNB1, EXOSC4, NAA60, NOP10, NAXD, NOB1, EP400, SRF, RAB11B, RAB5B, CENPF, COASY, RCC1, PRDX6, MIDN, EMC6, PRELID1, ZNF581, COPS6, NONO, CCDC85B, RTL8C, MT-CO2, AIP, SEC61A1, PIM3, TMEM43, ELP5, EEF1B2, XRN2, SLC25A38, EIF4G1, TTYH3, STRAP, HNRNPAB, PRDX5, AHSA1, RALY, RAD23A, ARPC1A, NAXE, HMGN4, RPL13, EID1, AP2M1, RPL36AL, MT-ATP8, RPL13A, MT-ND1, ARF1, REPIN1, AARS1, SCAF8, SRRM2, PRRC2C, ELOA, TRAF7, PSMB4, LMNB1, SZRD1, RNF114, ENTPD6, STT3B, NAT14, YLPM1, RAB1B, PRR12, KIF22, ARID1A, UBQLN2, YWHAB, RALBP1, MYC, PEBP1, RRAGA, PRNP, MT-ND6, MRFAP1, EIF4H, PTPN1, HDAC1, MAPRE1, ANP32B, MAD2L1BP, ZBTB7B, SRCAP, RPS12, IER5, HNRNPH2, LTV1, ATRAID, GET3, MAGEF1, HSPD1, MRPL18, INO80B, TMED3, TLCD3A, RHOG, HSPA4, PTOV1, GNL3, POP7, RNF181, RPS10-NUDT3, MEPCE, NUDC, FADD, PRPS1, TUBB4B, CIAO1, HIGD2A, SPTAN1, ZMAT2, B3GALT6, S100A11, BUD31, RPS27, TMEM147, MRPL54, GATD3, HTATSF1, MT-ND4, HSP90B1, SON, TPX2, ACADVL, ZNF830, CDC34, FOXK2, MFN2, ERAL1, GTF3C6, TUBB6, TMSB10, TYMS, UBB, CHAMP1, PPP4C, DRG1, FBXL19, NECTIN2, CCDC137, STUB1, PDCD11, RAD23B, SPECC1L, PHPT1, EIF3A, CALR, MT-ND3, ATP6V1F, DYNC1H1, PEX14, TRAPPC5, KDM3B, CNPY3, NSDHL, SNRNP70, GATAD2A, HNRNPUL1, MRPL37, LUC7L2, COPS7A, CKS2, PSME1, PTPRA, CCT6A, EIF4B, EIF3I, POLR1E, NHERF1, ZDHHC5, BCL2L12, CIRBP, CASC3, ZNRD2, MPG, FEM1A, PAGR1, H1-0, ICE1, NOLC1, RRS1, NCAPD2, TUBG1, MAP7D1, TMEM141, TXLNA, MLEC, MCL1, SETD5, TEN1, TMEM109, RPL7A, CRKL, TARDBP, IMP4, WBP1, CCDC124, PPIF, PFDN2, BAG3, THAP11, PPAN-P2RY11, URGCP-MRPS24, HAX1, MRPL58, DHCR24, TOMM6, MRPL49, PSMD7, HDGF, ATF4, ILK, GRN, ATP1B3, SMARCB1, ATN1, RCC2, CSNK1G2, SCD, MRPS26, ZYX, PABPN1, WNK1, DCAF8, MYBL2, KPNB1, ARCN1, CSTF1, YTHDF2, RRP1B, UBE2R2, ARL6IP4, FTH1, KDM4A, SNRPA, ZC3H15, FTL, CHMP4B, MDH2, LSM14B, PQBP1, ARF6, YWHAG, SKI, SNRPC, PTPN11, PTMS, GNB2, SLC25A5, DDIT4, CUL1, SOX12, DNTTIP1, ESYT1, ACLY, EDF1, TBL1X, NOL7, ARHGAP35, RNF26, NXT1, DAG1, ROMO1, OVCA2, AKIRIN1, STIP1, STX16, AIMP2, MSN, CYC1, FKBP2, CNOT11, MT-ND5, SLC35A4, ENDOG, GTF3C5, XRCC5, BRK1, UNG, ZFAND3, PGD, AP1S1, PUS1, EFHD2, PMF1-BGLAP, TM9SF4, DCAF7, UBAP2L, BFAR, CCT7, RPL10A, KLHDC3, RPS21, NCLN, DHX9, SNURF, PA2G4, GFER, MRPL12, FKBP4, SLC2A4RG, PIGT, RNF20, MRPL15, MAT2A, PYGB, ACTG1, MYADM, FAM89B, ALDH1B1, DNAJA1, MAF1, SLC25A10, FAM32A, RBM14, CAP1, SSNA1, GMPR2, JTB, EPN1, CALU, TAF7, WDR6, IER2, YJU2, GID8, RAB5IF, PPP1R8, CCAR2, CDV3, YWHAH, SCAF1, TMED9, MT-ND4L, HSPA8, COPG1, TTC1, SRSF4, GOLGA5, COPA, NCBP2AS2, VASP, SPINDOC, ALAS1, LARP1, TRIM8, PPAN, LENG8, COLGALT1, HMGA1, MIF, ZCCHC17, PLEKHM2, HSPB1, ATP6V0C, RBM8A, METTL13, YBX1, POLR1G, PGRMC1, PTBP1, MRPS2, EEF2, ARL2, PHB2, MRPS21, MAPKAPK2, BABAM1, HSPA5, U2AF2, CDC20, MT-CO1, EIF4A1, ATIC, ILF2, TRIM28, CHD3, TOMM22, NELFB, ZNF358, PIK3R2, TPI1, APEX1, PSMB3, ZNF146, ACTN4, COX8A, PRRC2B, NDUFB10, VCL, MAGED2, MRTO4, KHNYN, RHBDD2, PRDX1, PAQR4, ORAI1, MT-CYB, CDCA8, FEN1, MYL12B, LRRC8A, ATF5, SENP3, UBALD2, PAICS, UBE2L3, PPDPF, ZNF580, ILF3, SET, RITA1, MT-ND2, MED29, FLAD1, DDX21, ATXN2L, TUG1, POLR2A, TATDN2, BYSL, GSTP1, MGAT2, PRKCSH, TMSB4X, ADPRS, MAVS, TSR2, INPPL1, DRAP1, LTAP1, RPL19, C19orf53, MRFAP1L1, CDK9, RIC8A, SURF2, MANBAL, WDR5, FLYWCH2, MRGBP, RAC1, TMEM14C, IGBP1, KCTD5, EMD, RNF167, CALM3, SF3A2, PHRF1, ADRM1, HSP90AA1, RANGRF, UTP3, ATXN7L3B, SNAPIN, AHCYL1, SDHAF1, THRAP3, RNPEP, NOP56, PSAP, SHMT2, ALKBH5, HDGFL2, NRBF2, MYO9B, UBAP1, NUCB1, UNC119B, ASXL1, INCENP, PPP1R15A, MT-ATP6, RBM14-RBM4, EP300, CNN2, ABL1, RBM42, MT-CO3, RPS2, BAX, RBM10, PAXX, EZR, DNAJC5, KDM2A, NGRN, NME2, EIF4EBP1, MEA1, COX6B1, CTCF, RER1, ZCCHC3, PSAT1, NOP9, RBM15B, PSMD2, YWHAE, TACC3, TOP1, PCBP1, PRPF31, HSF1, PRPF4, KCTD2, PPRC1, BCL2L2-PABPN1, PPP2R5D, JAGN1
